Paper: PMC6554470
Gene lists read by software from the paper's tables and supplementary files (Rummagene). Names were converted to human gene symbols, whatever the organism studied; row order is not kept.

Column: main.nxml--Gene_Name
Caption: hypertension. Fold changes of these genes involved in MWCNT-induced disease states are shown in **Table 4**  Fold changes of SAEC genes that had a more than 2-fold difference in the same regulation direction between monoculture and coculture identified in IPA overlaysCDKN1ACXCL1CXCL2CXCL3IL1R1PDE4BPTX3SERPINE1SLC39A8SMURF2TLR2TTK
Genes (12): CDKN1A CXCL1 CXCL2 CXCL3 IL1R1 PDE4B PTX3 SERPINE1 SLC39A8 SMURF2 TLR2 TTK

Column: mmc3.xls-Co6hr_mono6hr-GeneName
Genes (70): A2M ANLN ANP32E APCDD1 BAALC BUB1 C3 CDKN1A CENPA CEP128 CNN1 CNR1 CXCL1 CXCL2 CXCL3 DAPL1 DDIAS DDIT4L DMBT1 DUSP1 EFHD1 ERCC6L EYA2 FKBP5 GAS1 IL1R1 IL4I1 KIF14 KIF15 KIF18A KIF20A KIF20B KIF23 KYNU LRRC32 MAP2K1 MMP3 NEK10 PBK PDE1C PDE4B PDLIM4 PIMREG POLE2 PTX3 RAMP1 REPS2 RRM2 RUMY1 RUMY4 SAA4 SACK1D SERPINB3 SERPINB4 SERPINE1 SGO1 SHCBP1 SKA1 SLC39A8 SPON2 STEAP4 SUV39H1 TCAF2 TLR2 TMPRSS15 TNFAIP2 TNFSF14 TOP2A TPX2 TTK

Column: mmc3.xls-Co24hr_mono24hr-GeneName
Genes (6): HTR1F ICA1 KCNK2 MYO1D PLIN4 SMURF2

Column: mmc2.xls-Co6hr_mono6hr-GeneName
Genes (33): ANOS1 ARHGAP22 ARID5B CABCOCO1 CBLB CD9 CFAP300 CFTR DMRTA1 DSEL EXOC6B FGFR2 GASK1B GJA1 GULP1 ID3 IFT81 KATNBL1 LONRF1 MEGF6 MOSPD1 MPDU1 MYLK4 NREP PDE4DIP PSG8 SMAD9 SNAI1 SYT12 TLE4 TRIM2 VEGFA ZNF521

Column: mmc2.xls-Co24hr_mono24hr-GeneName
Genes (25): ACBD3 ARL13B BTAF1 CASD1 FAM135A GHR GZF1 IL1R1 IRF2 MBTD1 PARM1 PARP11 PHF10 PRDM2 RAP2C RIMKLB SASH1 SPRED2 STRA6 TET2 THAP2 TMEM87B TNFSF4 ZNF214 ZNF304
